Paper: PMC10336135
Gene lists read by software from the paper's tables and supplementary files (Rummagene). Names were converted to human gene symbols, whatever the organism studied; row order is not kept.

Column: 41467_2023_39933_MOESM5_ESM.xlsx-Supplementary_Data_2-Supplementary_Data_2-Top_scoring_genes_of_the_cNMF_modules
Caption: malignant spots, we employed two complementary approaches. First, we performed consensus non-negative matrix factorization (cNMF)3**2**  Supplementary Data 2
Genes (95): RPL37, RPL41, SLC22A17, PHYHIP, OLFM1, CFAP144, VSNL1, NELL2, MT-ATP8, SNAP91, RPL21, TMEM130, SYT1, TPPP3, GNG3, SERPINI1, SNAP25, CFAP276, TUBB4B, DYDC2, GPM6A, SYN1, MT-ND4L, CD24, RTN1, MT-ND5, NNAT, DYNLRB2, STXBP1, MT-ND2, NSF, ATP1A3, C7orf57, NAPB, CALM3, UCHL1, SYT4, HOATZ, CCK, RPS24, NEFM, SYN2, TSC22D1, CHN1, BEX1, GABRA1, RGS4, RPL34, RPL38, HSPB8, CALM1, TAGLN3, ENC1, DNM1, SH3GL2, CA3, KIF9, RSPH1, TMEM59L, ENHO, FOXJ1, CLXN, ZMYND10, TSPAN7, ALDOC, DTX3, SMOC1, CHGB, RPL23A, CRYM, CFAP126, MT-ND1, MT-CO2, STMN2, SLC17A7, SNCG, FXYD6, CKB, TUBB2A, NEFL, BASP1, PCP4, RPS25, CFAP52, ATP6V1G2, YWHAH, SNCA, TEKT1, HPCA, LY6H, CAPS, NRGN, SLC1A3, RPS27, CHGA

Column: 41467_2023_39933_MOESM5_ESM.xlsx-Supplementary_Data_2-Unnamed_1
Caption: malignant spots, we employed two complementary approaches. First, we performed consensus non-negative matrix factorization (cNMF)3**2**  Supplementary Data 2
Genes (100): FAM107B, SLC44A1, GJB1, MBP, TMEM125, QDPR, BOK, SLC12A2, PCSK6, RAB40B, HAPLN2, BCAS1, SORT1, EVI2A, HHIP, CNTN2, LAMP2, KLK6, PLP1, SEMA3B, RAPGEF5, RHOU, PLPP2, TTYH2, KCNMB4, TPPP, EDIL3, FA2H, ELOVL1, CARNS1, MOG, TMEM63A, CBR1, PPP1R14A, CA2, GPRC5B, CNDP1, EFHD1, BIN1, PLEKHH1, PLLP, CLDND1, CNP, CNTNAP4, PLEKHB1, ERMN, TF, RNASE1, PLAAT3, SLAIN1, AIF1L, HSPA2, CSRP1, PTGDS, ABCA2, FTH1, PRR18, GSN, NKX6-2, MYRF, MTURN, GRM3, TMEM151A, STMN4, SELENOP, SLC24A2, ANLN, LHPP, MAG, FEZ1, LGI3, MOBP, APLP1, CLDN11, PIP4K2A, HHATL, SIRT2, AMER2, GPR37, FGFR2, LMTK1, LARP6, MAL, SOX10, SLC48A1, FOLH1, ADAMTS4, SPOCK3, TMEM144, CMTM5, SHTN1, ENPP2, OPALIN, OLIG2, UGT8, LPAR1, SLC31A2, TUBB4A, SCD, MARCKSL1

Column: 41467_2023_39933_MOESM5_ESM.xlsx-Supplementary_Data_2-Unnamed_2
Caption: malignant spots, we employed two complementary approaches. First, we performed consensus non-negative matrix factorization (cNMF)3**2**  Supplementary Data 2
Genes (94): PLAT, BST2, TXNDC17, SOCS2, GAP43, CFL1, ATP5MF, ASL, RPS27L, LAMTOR4, CRISPLD1, VOPP1, C3, DBI, S100A6, SERF2, APBA2, FCGBP, GFAP, WLS, HLA-B, PMP2, C1QB, EGFR, FOS, AQP1, EDNRB, ABHD2, ZYX, HLA-DRA, PTPRZ1, FABP7, CHI3L1, JPT1, B2M, CLU, MDK, CHCHD2, MYL12B, TPST1, APOC1, TYW1, SRP14, GATM, HNRNPA2B1, TRIM47, H3-3B, ID3, POLR2J, GUSB, SBDS, H2AZ1, ZFP36, CCT6A, MEST, PPIA, RBP1, RABGEF1, TTYH1, FABP5, ITM2C, IFITM3, ATP1B2, TMEM248, MT3, TUBB2B, JAG1, NOP10, SNRPD3, RHOC, CD74, HLA-DPA1, HOPX, PSPH, SOD2, TMSB4X, NES, COPS6, NIPSNAP2, MRPS17, PTN, LANCL2, CD63, DDR1, IGFBP7, ADGRG1, TUBA1B, TSPAN3, EFEMP1, HLA-DRB1, S100A16, PDCD6, LSM7, SEC61G

Column: 41467_2023_39933_MOESM5_ESM.xlsx-Supplementary_Data_2-Unnamed_3
Caption: malignant spots, we employed two complementary approaches. First, we performed consensus non-negative matrix factorization (cNMF)3**2**  Supplementary Data 2
Genes (99): IGFBP3, GBE1, FAM162A, ANXA2, IGFBP2, APLN, GADD45A, CCT2, USP15, P4HB, TIMP1, HSPA5, VIM, INSIG2, DDIT3, SERPINE1, BEST3, NAMPT, HSP90B1, CHI3L1, ADM, LGALS3, ACTB, ENO1, DNAJB9, ARRDC3, PTX3, LOX, NUP107, EEF1AKMT3, YEATS4, SLC2A1, NNMT, AKAP12, UPP1, RPL37A, CEBPD, TM4SF1, SLC6A6, SLN, CA12, FRS2, PLOD2, PDPN, LDHA, PGK1, CHI3L2, METTL1, EIF4EBP1, ERO1A, BNIP3L, CD44, RACK1, IGFBP5, FTH1, TRIB3, GAPDH, VEGFA, TSFM, ENO2, EEF1A1, NRN1, CAV1, SLC2A3, SLC16A1, TMEM158, SLC39A14, MIF, CPM, NDRG1, RPL36, S100A10, BHLHE40, FAM20C, DUSP1, TPI1, MDM2, TMSB10, EIF1, CA9, ACTG1, CPSF6, DEPP1, VMP1, PYGL, SLC35E3, HILPDA, DDIT4, BNIP3, SLPI, MT1X, JUN, CLIC4, MT2A, TREM1, CDK4, ANGPTL4, HK2, TPT1

Column: 41467_2023_39933_MOESM5_ESM.xlsx-Supplementary_Data_2-Unnamed_4
Caption: malignant spots, we employed two complementary approaches. First, we performed consensus non-negative matrix factorization (cNMF)3**2**  Supplementary Data 2
Genes (100): COL1A2, HMCN1, RPL11, MFAP2, NBL1, RPL8, CD99, PLXND1, ACTG1, SPON2, PDGFRB, POSTN, P4HB, MFAP4, COL6A3, PRDX4, MXRA5, MMP13, COL6A1, FLNA, SERPINF1, COL1A1, PCOLCE, KDELR3, S100A11, RPS8, PGK1, LGALS1, TGFBI, HSPG2, FN1, COL3A1, SFRP4, OLFML2B, MMP11, RRBP1, LUM, LOXL1, THY1, LOXL2, NT5DC2, P4HA2, CTHRC1, THBS2, LAMB1, MYL9, BMP1, FBLN1, MYL6, RPL36A, FKBP10, FBN1, SPARC, SERF2, COL18A1, TPM4, PXDN, RPL12, BGN, ITGB1, FSTL1, COL6A2, COL5A1, TDO2, MYO1B, RPL29, MDK, CTSK, LRRC17, DPT, RPL10, RPL22, SERPINH1, COL7A1, COL5A2, RPS4X, MYH9, ACTA2, TMSB10, ADAM12, TPM2, HTRA3, COL4A2, GJB2, PLOD1, RPS15A, MIF, MRC2, RGS3, CD248, HCFC1R1, RPS7, COL4A1, MMP9, FAP, S100A4, NID2, MMP2, RPS12, VIM

Column: 41467_2023_39933_MOESM7_ESM.xlsx-Supplementary_Data_4-Supplementary_Data_4-Genes_upregulated_in_low-aggressive_tumor_regions
Caption: the trained prognostic model to predict an aggressive score for each spot (n = 69,6**4**)  Supplementary Data 4
Genes (1749): ADAMTS12, CLDN11, DTHD1, CABP1, EGR3, RETREG1, KIF19, RALYL, MAS1, HRK, NEFH, TRABD2A, MEF2C, OAF, PLG, KCND3, CACNA1B, FABP3, SYT5, OLFM3, ATP6V1E1, GAS7, MRC1, ADAM11, CCNA1, CALY, RUNDC3A, C8orf34, PRR29, LPGAT1, CLCA4, NOS2, LRP2BP, CAMKV, DUSP2, PRRG3, ERC2, CAMKK1, RIIAD1, KALRN, FOLR1, STXBP6, ATP2B1, TMEM191B, IGSF22, GABRG2, ZNF365, GPR68, EREG, MAST3, RASEF, FAIM2, SLC38A4, HRH2, PHYHIP, FAP, CDK5R2, MMP12, TMEM190, MAPK13, CALM3, ACYP2, NMRK1, CDH5, NR4A2, KRT31, UNC5D, RIMS3, FXYD4, TSPAN2, HLF, MAG, TMEM35A, PPP1R42, PDYN, PGBD5, OPCML, ALKAL2, TMTC4, SYT3, HCN2, PLD5, ADIRF, SEMA3A, GPRASP1, GSTO1, B3GALT2, BANK1, IL31RA, GJB2, TULP4, SCAMP5, F10, SMPD2, ENTREP2, HSPA12A, CARMIL2, DNAAF6, CFAP206, HINT1, RASGEF1A, TAC1, SP9, DAB1, DACT2, PIP5K1B, SCARF2, RASD2, ERICH3, CCL7, GABRA4, RPRML, KCNV1, CD200, RAB26, COL23A1, CABCOCO1, PCP4, GPR62, CPS1, RSPH1, SHISA2, HK1, SDR16C5, CLPS, LILRA4, TUBB2A, JAKMIP1, PPA1, NPIPA5, CAMK2G, ADRB1, CFAP20DC, DAO, SLC8A2, FAM171A1, DLG1, TMCC2, NR1D1, ATP6V1H, DNAAF1, CPNE6, RAB3B, IL24, TTC7B, BCAS1, SLC51B, KCNJ3, DOC2A, ECRG4, MTUS1, KLK6, PCSK6, KRT17, CALN1, S100A1, TAFA1, PTPRT, MAGEE1, WDR7, CXCL14, ECM1, EPHA8, CENPS-CORT, ADA, LPAR3, CNGA3, CRABP2, DNAH6, ADAP1, MC4R, LRTM1, PGP, PRNP, GLRB, NKAIN1, PDP1, MALL, CLMN, PRKCE, SH3GL3, HS3ST4, RIOX1, CYP7B1, RTN1, CLOCK, EMP2, RNF125, NPIPB2, GABRB1, PTPN5, CFAP157, OPTN, LANCL3, RPS6KA5, SELENOW, ALDH1A3, COCH, UCHL1, MCTP2, EPHB6, GLUD2, TPRG1L, LAMA1, ADAMTS4, TAFA4, CCSAP, CTRB2, CNTN4, MMP1, GJB6, TSPAN9, COL6A2, ZNF536, IL12RB2, COL1A1, ADTRP, ABHD12B, WASF1, RXRG, FCER2, CPLX1, ZBBX, STXBP1, PLPP2, ROR2, LRRC10B, SERTM1, PCP4L1, SOWAHA, ELAVL3, NUDT14, ENOX1, TSTD1, CLXN, TMC2, ASPDH, VIT, APOD, SYCE1L, GABRA3, SYN2, ADAMTS3, RYR2, SLC32A1, CFAP73, ADAMTS14, GNA14, MAPK8IP2, PPP1R1A, NAP1L5, HBQ1, ISLR2, RIMS2, SERTAD4, RIPOR2, CRISPLD2, SERINC1, THRB, TSPYL1, ARHGDIG, SCN2B, ARHGAP21, FBXO2, SCGB2B2, TMEM200B, CADPS2, GARIN5A, UMODL1, TP53I11, CAMK2N1, COL14A1, IBSP, AKAP5, PHACTR1, KCTD1, FHL2, TWIST2, TRIM54, BASP1, RAPGEF4, CCDC81, CR1L, PNPLA5, FLRT3, HS3ST2, SLC7A2, LARP6, ADCY5, ANO3, GDA, ACOT4, LRRC15, CNPY1, CALM2, CAMK4, PDIA2, DMTN, CA4, PI15, FGFR2, STAC, MAEL, NSF, TP53AIP1, SEMA6B, CFAP161, LASP1NB, CIMIP2B, GPR12, UGT2B17, RSPH4A, MYO1E, PFKP, SV2C, STAM, RPH3A, IL5RA, ST6GALNAC3, MOAP1, ZNF135, RTN4RL2, PRRX2, KCNC2, PTGR1, KLHL29, KCTD8, CLMP, LDB3, DLG4, RTN2, HPCAL4, NEGR1, NEXMIF, PLEKHG3, FEZF2, EXO5, DYNC1I1, SH3GL2, KDELR3, NCDN, TMPRSS2, DACH2, KRT222, SNCB, SLC13A5, CIMIP6, TSPYL4, SLCO3A1, SLC31A2, AUH, CAPSL, PRPH2, NEK5, FBLN2, HOPX, CDS1, DCN, PGAP4, SLC6A17, STEAP1, CRABP1, CAMK1D, GALNT14, TPD52, CENPVL3, NEURL1, PLD3, DPP10, HHATL, TRIM61, CEMIP, GJB5, SPX, CKMT1A, SOBP, ZNF483, HSPB7, NHS, GNG3, C10orf67, SCN2A, TSPYL5, KIAA0513, PRCD, EDIL3, LNX1, NCOR2, GLS2, TMEM151B, GRM1, SLC30A3, OXR1, PLIN1, SLC24A2, CCK, SPAG17, ATP1A3, PLEKHG5, NEFM, AP2S1, ITPKA, PPP3CA, TRIM55, MCHR2, HTR3B, CPNE9, TRPA1, RASL11B, VSNL1, PRRG1, HSPB3, NWD2, RAB17, GOT1, CRYGB, TESPA1, HDAC11, EMX2, PAK1, SMAGP, HACD1, KCNK1, KCNJ15, CACNG3, OTUD7A, KCNS1, TRPM6, INPP5F, GNAI1, PDE1B, F12, ARRB1, MYT1L, EFHD1, ZMYND10, BAG2, PRKCG, RAPGEF5, C6orf118, PTGER3, PTGES3L, FRRS1L, TTC29, ADRA2A, RAB6B, NEBL, TRPM1, FABP6, SPINT2, YWHAH, CLEC3B, FAM180A, SH3BP5, ARPC5L, CST7, CACNB2, RASGRP1, CD99L2, SDR42E2, ABLIM2, SPTB, ADGRG2, MMP2, CABLES1, PSPH, CFAP299, NPTN, SSC5D, TWIST1, SCN5A, DLK1, TCEAL7, TFF3, ARPP21, SMIM10L2B, MEIOB, FAT3, PRKCZ, NIPSNAP2, AMER2, FOXP2, GRM3, ZNF488, STX1B, UNC5A, TF, OSTF1, OPRK1, JPH4, COL3A1, ADPRHL1, ACY3, CAMK2B, HTRA3, NECAP1, KCNG4, TMEM139, COL15A1, DSC2, VWA5B2, FAM153A, NRG3, ATP8A1, ASPN, AGMAT, RTN4RL1, TLE4, HS3ST5, INA, NPTX1, CHD5, KCNH1, NMNAT2, SEMA7A, CPNE5, NTNG2, BHLHE22, CLSTN2, SCX, KCNK9, NDUFB6, GJC2, SOSTDC1, BRSK1, CXCL10, CAP2, SV2B, CFAP47, ACKR4, FSD1L, ARPP19, CNTN2, PACSIN1, RBM11, CDC42EP2, MAPRE3, NRG1, DRC2, DNAJC6, LYPD8, SLC7A4, CFAP65, KCNK10, TTLL7, SLC4A10, ZNF737, ZNF404, NIPA1, HMGCR, MMP17, RTN4R, PPP3R1, UROS, INPP5A, RPS4Y1, MAP1LC3A, PRSS3, MAL2, SGCD, SLC38A8, FBXW10, DOCK9, BRINP1, MAP3K21, LHPP, MTURN, SNAP25, GULP1, ABCA2, GRM5, BEST1, SCARA5, FCHO1, EVC, BCL11B, PTPRR, PTPDC1, XKR4, ATP1B1, ADM5, REEP1, NECAB1, STOX2, PRRT2, KCNJ12, CNIH2, NCALD, GCNT4, SULF1, TMEM125, GRM7, ABCA8, ERMN, DRD4, PCDH11X, WNT10B, RS1, RNF175, C21orf91, CELF5, PLEKHH1, KCNC1, LONRF2, RFLNA, SIGIRR, COL5A2, SHANK2, CCDC177, TMIGD3, HENMT1, RIBC2, HOXD1, CFAP221, RORB, RNF128, STMND1, PCLO, GALNT9, PRMT8, NKX6-1, NSG2, ENPP4, FBXL2, SH3KBP1, NDUFB8, C6orf15, GPR158, NNAT, QPCT, TENM2, BEND6, CCP110, SPRN, COL6A6, NKAPL, PTGER2, SLC2A13, CRYBB2, NALF1, AGR3, PRR18, PPP1R14C, PCSK2, ABHD17B, STXBP5, RPL39L, CHGA, KIF5A, SPMIP6, NR4A3, LRRC17, MAP7D2, ENC1, GUCY1B1, LMO3, TPD52L1, SERP2, P4HA2, OXTR, SELENOM, ADCYAP1, KCNIP4, CYP4X1, NDRG4, FAM217B, FNDC9, ANKRD30BL, ATF7IP2, TCEAL6, DHRS9, DLGAP3, CARNS1, ZDHHC23, CNKSR2, ARRDC2, LGI3, NOS1AP, PITPNM3, HECW2, TMEM233, GABBR2, TESC, SLC35F3, CATIP, RUNDC3B, PSD, CDK18, BAIAP2L1, MBNL2, BOK, RANBP3L, PTPRN, FA2H, RBFOX1, GSKIP, HOMER1, SYT1, RHEBL1, PPM1E, TMEM63A, SHF, GLT1D1, RXFP1, SOCS2, LRFN2, FSTL1, ADAMTS18, SOD3, AK7, FBXO40, DKK2, COL17A1, CES1, TBC1D9, CKMT1B, BSCL2, PPFIA2, F13A1, PLLP, SYNJ2, LUM, PODNL1, SIDT1, CCKBR, PLK2, DIXDC1, PCDH7, KLB, CFAP58, CHRM1, HRH3, TLL2, PCSK1, CTSK, LANCL1, MCHR1, CIMIP2C, DRC12, DIAPH3, KCNT1, SCN1B, ST6GALNAC5, TP53INP2, UNC13C, TMEM132D, PI4KA, FAM107B, OLFM1, OAT, CXCL13, CA11, BIN1, KCNH3, NHSL2, ACBD7, CSMD1, SLIT3, CACNG8, NT5DC1, OTOS, MICAL2, EFCAB12, CPLX2, MYLK, GRIN1, CFAP300, GNAO1, KCNAB1, FOLH1, NECAB2, CD163L1, AP3B2, CDH8, PRKAR1B, SVIP, PTGDS, WNT10A, CXCL6, MAPK9, SEC61A2, GATA3, ANK3, PPP3CB, KCNK12, IDI1, CSRNP3, STMN2, COL12A1, CYP26A1, LY6H, CD209, GNG8, SPMIP8, GAS2L2, RIMS4, GCHFR, RGS4, MAP3K9, RGS22, EPHA7, DIPK1A, DOCK5, BCL2L2, VAMP1, WNK2, P3H3, ZNF385B, HAS1, DIRAS1, TMEM232, EGR4, CCDC146, DISP2, DLGAP2, PCOLCE2, PABPC1L2A, FZD6, NRIP3, NQO1, VIPR1, SHISAL1, CES4A, NEDD4L, ASPHD1, EIF1AY, SULT1A1, SLC60A1, VSTM1, NELL2, NKX6-2, KCNA1, SCN8A, BFSP1, AMPH, MATK, EFCAB10, SRRM4, PSG11, MAP3K19, MSLN, CACNB1, NTSR1, MNS1, PPP1R1C, XPNPEP2, SLITRK4, CXCL12, TEF, DNAJA4, MRAP, ADAM12, ACSL4, GABRA2, KRT8, SMIM32, STOML3, FATE1, ANKRD34A, GPR63, AIFM3, GFOD1, SGIP1, CA14, TMOD2, ST18, SH2D5, FOSB, EPHB3, EGFL6, TAC3, MYO5A, GABRA5, SYNDIG1, CACNB4, FAM124A, MAP2K1, ANKRD33B, RASAL1, FAM50B, SSBP3, VIP, S100A9, GREM1, ANPEP, CLDN16, NPFFR1, STMN4, GREM2, ADRA2B, MYRF, PEBP4, LRP2, CFAP74, PAIP2B, NETO1, ZIC2, MAPK15, ADGRA1, FSTL5, CLPSL1, CNDP1, OPALIN, GRIN2B, AGTPBP1, PDE1C, NAP1L3, GTSF1, SHROOM2, CD24, RAB3C, GABRG3, LHFPL5, CFAP251, DNM1, ASPA, CFAP107, ZNF385D, CMIP, CDIP1, DLEU7, NCOA7, DNAH9, ADARB2, ANKS1B, PCOLCE, CDH4, FGF9, B4GALNT3, CHN1, TUBB4A, SORCS1, KLK5, SPRYD3, SST, CACNG2, PAK3, CYB5R2, ATP6V1B2, OGN, ADGRL2, CTXN1, JPH3, LACC1, HYLS1, PRKCQ, ANKRD29, LAYN, KCNS2, DCDC2, TMEM151A, WIPF3, RIMS1, ARHGAP44, CFC1, KCNMA1, BDNF, NUDT11, ME1, BSN, EPB41L3, CBLN4, GFRA2, CHRNA1, STYK1, RET, SSTR3, CACNA1E, HPCA, ITPR1, TFAP2C, ROPN1L, DPYS, FAM131C, PVALB, SLC5A11, CRHBP, TRIM59, LRRC73, NPY2R, MELK, TP53TG5, KLHL1, DYSF, ATOH7, TMPRSS3, GSDMA, KIAA1549L, CNP, DDX3Y, ST8SIA3, HBA2, CFAP43, PDE10A, QDPR, MYO1D, PPIL6, OCA2, C1QL2, NHLRC1, CLVS1, DAW1, PAX7, LRRC46, MICU3, C11orf87, DNAH2, PTPN20, MAP7, CACNA2D3, CPPED1, PANX2, CYGB, SP8, NUDT10, ACOT7, MTUS2, LRTM2, CXCL1, NLGN4Y, KDM5D, HSPA2, SYP, C1orf115, PPM1H, REPS2, GABRB2, CDH12, SHB, EMILIN2, INSRR, SPTBN2, FSTL4, AK5, KRT18, RAB6D, CFAP90, COX7A1, HTR2A, SHISA9, TCERG1L, KSR2, ADAMTS8, BTBD16, HOATZ, KCNJ9, LOXL1, GJB1, CRACDL, SORT1, CEP170B, FAAH, THBS2, DPF1, CD22, TEKT1, FOXJ1, EYA4, CRYBA4, LIPE, C4orf50, BTBD8, TRHDE, SLIT2, MDFIC, CTHRC1, PLCH1, ZBTB7A, C10orf90, PAK6, SMYD1, SLC8A1, SYT7, ZP1, OR2L13, PRND, CELF3, DRD5, TAMALIN, DNAH12, NRGN, IL1R1, ACP5, CACNA1C, DNAH10, PIERCE1, PDGFRL, PLCL1, SYNJ1, PPFIA3, STXBP5L, CCDC68, DYNLRB2, CYS1, GABARAPL1, CALM1, DUSP4, LRRIQ1, SCN4A, DYNLL1, WNT16, NEUROD6, ARL4D, EIF4E3, EPHX4, NGEF, TMEM272, C7orf57, TBC1D8B, UBE2QL1, GPX8, KIF13B, KIAA1217, PRRT1, SPOCK1, NPPC, SEMA4D, STAT4, CPNE7, PREPL, NAV3, SPINK2, SNRPN, RASGRF1, DKK3, MSC, LOXL2, CFAP276, BCAT1, MPP7, TUBB4B, AQP3, ASPM, CFAP97D2, CCDC85A, SEC14L5, SYNGR1, SYT12, IPCEF1, PKP1, JAKMIP3, UNC13A, HHIP, NDST3, STK26, SLC6A15, C3orf80, EFHC2, CHODL, GRIN2A, CNTN3, LYNX1, RAB6C, ARFGEF3, SLC9A6, HTR5A, RGS7, CISD1, ELAVL2, HS6ST3, C5orf46, PPBP, SH3PXD2A, UNC5C, SAXO4, FOXP1, SNCA, GAD1, ATP5MK, ADAMTSL5, RAP1GAP2, CFAP53, SLC45A3, DUSP8, FILIP1, YWHAB, KLC1, MRAP2, CFAP100, ANKRD18A, CBFA2T3, TGFBI, SSTR2, TMEM178A, TMEM266, ADAMTS2, SFRP4, TUBA4A, IL20RA, FXYD7, CBLN2, ANLN, NUP62CL, GLT8D2, TAGLN3, SGK2, CARTPT, MACROD2, CFAP77, KIF5C, SYCE1, HTR1E, APLP1, WDR38, ALDH1A1, WFDC10B, PTPRD, KCNH5, TAFA3, DIO2, MAP1A, RHOBTB2, PNCK, GPR22, BICDL1, PDE11A, PEG3, ATP2B3, FXYD1, MAP2K4, SERPINF1, DOK6, TUBA8, LAMP5, KHDRBS2, RAP1GDS1, LY6E, DAPL1, PRDM8, CCDC33, GABRB3, C6, DOCK3, LPAR1, PIP4K2A, TSPAN5, PNOC, EFNA5, PTPRK, CPEB3, CAMK1G, GPR26, GLS, MYOM2, SNAP91, FHAD1, KIF3C, C1orf141, NIPAL3, OMD, MOXD1, RAP1GAP, RASGRF2, DIP2C, TMEM144, SUSD1, CLSTN3, FBXW7, FOLR2, ZNF846, GPR39, GLB1L3, SYNPR, ACTL6B, SBSPON, ATP2B2, FBN1, SLC6A7, S1PR5, LRRC3B, ATP6V1G2, LMTK1, VSTM2B, GAD2, CAPS, ITIH2, LRRC18, COL7A1, PPP1R16B, IL34, SNTG2, AFF2, PTK2B, ACTG2, GPR150, LPCAT4, NGFR, GAS1, CNMD, PARM1, PLPPR5, A1BG, FAM135B, GABRE, MFAP5, PSD3, PPP1R14A, DBNDD2, CCT6A, PRSS16, SV2A, SORBS2, HMCN1, TMC7, NPTXR, FGF13, CELF4, DNAH17, LGR4, TMEM130, DGKZ, DIRAS2, MMP13, CNNM1, GABRD, NHLH2, LHX6, ZDHHC2, FAM131A, KCNJ6, RAB11FIP4, LDLR, RSPO2, SOHLH1, DLG2, SYT4, SLC1A6, CCDC170, PDE1A, ATP8A2, PNMA6F, SLC12A2, CPLX3, OGDHL, TGFB3, MAPK8IP1, CXCL5, NKAIN2, SLC17A7, MCTP1, ANXA3, GLP2R, PTGFR, PPP4R4, SLC12A5, CEP126, VWA3A, PIEZO2, USP9Y, KCNK17, CHSY3, HMGCLL1, TTC9B, SYNGR3, KCNQ5, CCL13, DNAI7, CREB3L1, NDFIP2, EMX1, CFAP126, GABRQ, ZCCHC12, ASIC2, SEMA3C, CFAP52, FBXL16, DRC1, DPT, PGAM1, ARHGAP20, TBR1, KIAA0319, FNDC10, BCL11A, RNASE1, GALNT17, KCNN1, FBP2, BICC1, SHTN1, MMP11, AJAP1, HCFC1R1, SIX3, SPOCK3, FBLN1, SMIM5, PNMA3, SAMD12, CACNB3, HPRT1, DAPK2, GNG13, CLDN10, ELAVL4, ZFYVE9, MXRA5, VWA5B1, CREG2, CA2, ISLR, B9D2, RGS20, MOBP, SYNGR4, PNMA6A, CTNNA3, GPR6, GXYLT2, LRRC7, CTXND1, GFRA3, PIRT, B4GALT6, COL25A1, LINGO2, GPR83, SERPINI1, DGKE, GPAT2, CNTNAP4, ANXA11, HECW1, IDS, DUSP26, CCL18, NRXN3, KCTD4, COL1A2, CRHR2, NBL1, SLC27A6, MKRN2OS, SYT9, ATP6V1A, ADGRD2, GPR176, KBTBD11, DDN, CIDEA, CYTL1, NXNL2, HSD11B1, SIX6, PLD1, LMO7, WSCD2, EVI2A, AGAP2, GPR135, FAM81B, PIH1D2, LRATD1, LHX2, RFX8, PNMA8A, IQSEC3, TEX29, DNAAF3, CWH43, NRG4, STAR, GATA6, C6orf132, EEF1A2, ODAD2, GOT2, SPATA17, CATSPERD, SCGB2A1, ADCY1, CCBE1, IL7R, MKX, RIMBP2, RBP4, NRIP2, KLHL2, MGAT5B, MAK, PNMA2, RUSC2, C1QTNF7, ACVR1C, RBFOX3, ACP7, FAM216B, MLLT11, TNNT1, CFH, TPPP, ATP6V0D1, DOHH, TBX19, MAL, HTR7, SMYD2, RSPO3, CCDC80, THEMIS, RAB12, EPB41L4B, CYP17A1, MEP1A, NEFL, CPEB1, CRYM, KCNMB4, VSTM2L, AVPI1, ROGDI, MAN1A1, RAB9B, CFAP144, ASPRV1, GRM2, GPRASP2, MFAP2, KCTD16, RAB3A, TUBA4B, CLCN4, KLK7, DHCR24, RUNX1T1, POPDC3, TMSB4Y, ELOVL4, FRA10AC1, NRAP, KIF17, TPBG, TNFRSF25, NCS1, GALNT6, FAM86B1, VAMP2, NEUROD2, APBB1, NKD2, PLEKHG4B, TSPAN19, WIF1, TSPAN8, LRRC34, UTY, TUSC3, ANKRD34C, CNTNAP2, SYT2, ATL1, ZNF324, SMPX, ELMOD1, SFTPC, PPP1R1B, PLCH2, LURAP1L, GALNTL5, KCNJ4, CD55, KRT81, FRMPD4, KLHL4, EPHA6, PDE2A, SRCIN1, DENND10, SYT16, C11orf97, SCG5, SYTL1, IGF1, KCNA5, FMO1, GPR37, CFAP61, MTMR7, RERG, NUAK1, TPBGL, MELTF, EHD3, NPTX2, ANO4, S1PR3, HBA1, OSBPL1A, NGB, GPR153, PPP2R2C, GABRG1, LRFN5, KLHL32, CLEC2L, LIPC, PRKCB, CMTM8, ATRNL1, DYDC2, C8orf88, LGI1, CLDND1, CIMIP5, KCNAB2, ABCA6, RASGRP3, GPR137C, AJM1, INHBA, SYT13, CHGB, KLHL35, ADAD2, TSPAN18, ELOVL1, MBP, CCL26, PLCXD3, DNAJC25, NPAS4, HBB, PEX5L, SLC25A22, SEMA4A, ERLN, MOG, EFHD2, TMEM235, RAB15, WDR47, ENPP2, HAPLN2, CD109, EPB41L1, CMKLR2, ASS1, DNAI3, PLEKHA1, STX1A, BEX5, VSTM2A, PWWP3B, STMN1, CYP26B1, CDKL5, PDZD7, PAQR9, SNCG, JPH1, RBM24, LILRB5, SLC39A12, TEX26, GPR88, IL1RAPL1, CAMK2A, NAPB, NINJ2, AIF1L, KCNB1, CLEC4G, BEX2, MPPED1, PHF24, MIPOL1, CTXN2, PLCB4, RBP7, PENK, COL6A3, KCNQ3, GNG7, SCRT1, NELL1, HCN1, NPY, MRPS17, TNNT2, GSTO2, IP6K3, RAB40B, HTR2C, PLP1, KIRREL3, SH3BGRL2, TMEM273, MORN5, CDKN2D, CFAP57, OTX1, CDYL2, LINGO1, PIANP, SELENOP, COL5A1, CAPN3, SYN1, SPEF1, RAB27B, LAMB3, NPM2, NPY1R, GNB5, LDB2, SCN3B, RIPPLY2, C1QL3, PNMA8B, RTBDN, POU6F2, BGN, NAP1L2, COL10A1, FUT9, DRD1, RCAN2, MDH1, DYNLT5, ANKRD66, SVOP, CDK5R1, GPIHBP1, MGST3, LRP11, CERCAM, CHRM3, PNMA8C, STPG1, SFN, CYP1B1, EPHA5, DLGAP1, GABRA1, HYDIN, LDLRAP1, RASSF9, HOOK1, ZFY, ZNF233, AAK1, SLC7A14, FAM81A, STK32C, SULT4A1, DHRS7C, CFAP210, OR7A5
